Paper: PMC13388494
Gene lists read by software from the paper's tables and supplementary files (Rummagene). Names were converted to human gene symbols, whatever the organism studied; row order is not kept.

Column: sj-docx-1-jcb-10.1177_0271678X261468891.docx-0-Gene
Genes (7): ADAMTS4, KLF2, GAPDH, KRIT1, ADAMTS1, KLF4, ESR1
